Paper: PMC11973455
Source: Rummagene, which extracts columns of genes from supplementary tables. Genes are given as human symbols even where the study used another organism, and not in the table's order.

Column: DataSheet1.docx-1-Gene
Genes (19): GUSB, GADD45B, TIMP3, SNAI1, CASP3, CDKN1A, TET2, ATR, PTGS2, RAD9A, DNMT1, CDH2, MTHFR, RASSF1, TET1, CD44, ZEB2, TET3, ZEB1
